Gene lists read by software from the paper's tables and supplementary files (Rummagene). Names were converted to human gene symbols, whatever the organism studied; row order is not kept.

Genes (10): RALGAPB, EMG1, SP3, RPF1, BOD1L1, NUMB, ARHGAP26, IL6R, RIT1, DUS1L
Column: mmc1.xlsx-TableS7-Unnamed_1; mmc1.xlsx-TableS7-Unnamed_4

Paper: PMC12876672
